Paper: PMC7047974
Gene lists read by software from the paper's tables and supplementary files (Rummagene). Names were converted to human gene symbols, whatever the organism studied; row order is not kept.

Column: ndt-16-557.nxml--Genes
Caption: the striatum, hippocampus, and cerebellum. The sequences of all primers used are listed in **Table 2**  Primer Sequences Used for Real-Time Quantitative Polymerase Chain Reaction (RT-qPCR)GSGLS2GLT1SNAT1SNAT2SNAT3SNAT5GAD1GAD2GAT2GAT3VGAT4-ABATSSADHGDHβ-actin
Genes (10): ALDH5A1, GAD1, GAD2, GLS2, SLC1A2, SLC32A1, SLC38A1, SLC38A2, SLC38A3, SLC38A5
